Gene lists read by software from the paper's tables and supplementary files (Rummagene). Names were converted to human gene symbols, whatever the organism studied; row order is not kept.

Genes (10): HSF4, IL10, TJP1, SLC5A8, NR1H4, IL6, SLC35C1, BTNL3, BPI, NLRP6
Column: Table_1.docx-0-Genes
Caption: and synthesized by Shanghai Generay Biotech Co., Ltd. (Shanghai, China) which are shown in **Supplementary Table 1**  Click here for additional data file

Genes (7): NLRP6, SLC35C1, BPI, SLC5A8, BTNL3, HSF4, NR1H4
Column: fphys-11-00561.nxml--Gene_name
Caption: plot, with seven down-regulated and three up-regulated in the IUGR group (Figures 1B,C and **Table 2**)  Differentially expressed genes of IUGR piglets in relative to NBW piglets with a fold change ≥ 1.5 and P ≤ 0.05SLC35C1NR1H4–BPIBTNL3HSF4NLRP6SLC5A8

Paper: PMC7324767
